Gene lists read by software from the paper's tables and supplementary files (Rummagene). Names were converted to human gene symbols, whatever the organism studied; row order is not kept.

Genes (73): PAFAH1B1, EZH2, CAB39, SMAD5, AKT3, RUNX1, RUNX2, FLT1, EGFR, ROCK1, PTEN, NFKB1, MYC, TNF, NRAS, TSC1, MXI1, ZEB2, KIT, HIF1A, SRM, ENPP6, VEGFA, CCND1, YAP1, PRKAA1, CAMK2A, BCL2L11, AKT2, FBXW7, ELK1, CLIC5, STAT3, GSK3B, INPP5D, GRB2, ZEB1, KRAS, YWHAZ, UCP2, ATXN1, SMAD4, DNMT1, MEOX2, HDAC4, RIOK3, YY1, CCN2, IRS1, SEMA4B, FOXO3, AMD1, VCAN, TIMP3, IGF1R, RAF1, CREB1, GSTM1, EGR1, CAV2, ARG1, BACE1, MEF2C, SIRT1, AKT1, MTOR, ZFPM2, NF1, HELLS, NR1I3, KLF4, TBX3, MECP2
Column: 12864_2021_Article_7876.nxml--Gene
Caption: be predicted in single-omic approaches, i.e. RNA, proteome or phosphoproteome data alone. Of the 7**4**  Tumor samples are compared against control samples at the RNA (column B), proteome (column C) and phosphoproteome (column D) levels for the 74 predicted mediators. The gene is indicated as “dysregulated”, if it is ranked at the top 5% of all genes based on P-valuePTENSTAT3NFKB1TNFAKT1IGF1RHIF1ACAMK2AZEB2GSK3BARG1FBXW7RUNX1SIRT1ZFPM2AKT2VEGFAEGFRYAP1ROCK1MXI1HDAC4AKT3DNMT1MYCGSTM1CCND1CLIC5PRKAA1FLT1GRB2ATXN1FOXO3KITTBX3UCP2TSC1SMAD4TIMP3BACE1RUNX2YWHAZIRS1KLF4EZH2HELLSBCL2L11AKTVCANNF1SRMAMD1SEMA4BZEB1MEF2CCTGFKRASCREB1RIOK3EGR1MECP2ENPP6INPP5DELK1PAFAH1B1MTORNR1I3CAB39MEOX2SMAD5NRASYY1RAF1CAV2

Paper: PMC8340535
